Source: Rummagene, which extracts columns of genes from supplementary tables. Genes are given as human symbols even where the study used another organism, and not in the table's order.

Genes (24): BIRC2, BMPR1B, BMPR2, CALR3, CDK2, CYP11A1, CYP17A1, CYP19A1, CYP1B1, CYP51A1, EDARADD, GPR180, MTRF1, NFKBIZ, PARP9, PCNA, SMAD3, STAR, STIM2, TADA1, TGFB3, TGFBI, TGFBR3, UTP15
Column: OMCL2020-4175613.nxml--Gene_symbol
Caption: significantly decreased compared with D280-SWFs, while the expression of CALR3 mRNA was remarkably increased (**Table 2**)  Differentially expressed genes involved in TGF-β, proliferation, steroidogenesis, and apoptosis of chicken prehierarchical follicles (D580 vs. D280)UTP15STIM2EDARADDNFKBIZPARP9GPR180MTRF1BIRC2TADA1LCALR3TGFB3TGFBR3TGFBISTARCDK2CYP11A1BMPR-IIBMPR1BCYP51A1CYP1B1CYP17A1CYP19A1Smad7aSMAD3PCNA

Paper: PMC7301252
